Gene lists read by software from the paper's tables and supplementary files (Rummagene). Names were converted to human gene symbols, whatever the organism studied; row order is not kept.

Genes (1612): ADGRL2 C1QA COXFA4L3 MPP7 SCN3A EGFL6 AGAP1 ELANE PRAM1 HLX ISG20 HGD MT2A ILK IL6ST RNASE1 COTL1 KMO FABP5 F2R DBF4 SRGN TGIF1 PTTG1 TNFSF10 SGIP1 SCG2 SLC18A2 LTBP1 LPXN PRDX2 NCS1 DIAPH3 CDKN1C TUBB6 GIMAP1 GZMB PLP2 TTN PDE4D LSP1 PBK STX11 CXCR3 TUBB4B GPR65 ADAMTS1 SYTL2 IRF1 SLC37A1 APOBEC3B IFIT2 ITGA2B IDS TACC3 HS3ST2 DUSP6 PINLYP TSC22D3 ALDH3B1 SLCO2B1 BTG2 ABCC3 PODXL SERPINB6 IL32 HBZ GABRG1 PALMD CKAP2 DENND1B CLSPN ST3GAL6 GADD45A GPX1 SLITRK4 KPNA2 XPR1 CELA2B FLI1 KNL1 GDF11 ATP2C1 ZFPM1 PDE8B VWCE DPP4 TMEM273 HCK ITGA6 LRPPRC CTSW PCSK9 CCL4 THBS1 STXBP6 DDAH2 FGL2 TUBA1A BEX1 H2AC14 RGCC CCND1 CCNG1 DTL SPC25 NFKBIZ TKTL1 PDGFRA CFAP210 TMSB10 GPRC5C PRKX MT1G DEPDC1B ETS1 PRSS23 FRMD1 CXCR4 RAB3C KYNU HBG2 CD9 CHN1 LGALS12 E2F1 HHEX FMNL1 UACA GSTM5 TTYH2 NRP2 KRT19 HLA-DMA MICAL2 DNAJA4 HNRNPAB DLK1 EFNB2 CKB UBASH3B TRIM14 CD96 COL15A1 DGKD CREM CD70 SCARB1 TNNT1 PDGFA RSU1 FOXP1 KCNE3 HPSE PLEC SPTBN1 HSP90AA1 CAPN3 SORT1 ITLN1 DAAM1 DDX60 MCM10 ACSBG1 ADRB2 HMMR TENT5A DLGAP5 PPP1R16B RFLNB LBR C1QC SH2D2A LRRN3 CAPG CPED1 MARCKS RRAD AHNAK MS4A7 MAP1B KRT18 KRT15 SPI1 ALAD SPRY2 GIMAP4 MZB1 KCNK6 EGR3 HERC6 AKR1C1 TDRD1 DTX3L IL33R GSN ANO6 SPINT2 RHEBL1 CD40LG MRTO4 FLNA CKS1B AKAP13 ZNF331 TMPO NDRG4 RAB27B IGLL1 RUFY1 NFIB PPA1 CAPRIN2 CRISP3 PDCD4 IL4R CCL13 PLEK2 KALRN DENND2D ALDH1A1 ARID5B GAS6 TSPAN9 MINDY4 FOSB SNTA1 LAX1 CYTL1 EFCAB13 GNG4 H2AC6 PNMA3 IL2RG GSTP1 CABLES1 SSX5 TGM2 PM20D2 PLPP1 HS3ST1 BRCA2 H1-3 CDCA2 XIRP1 PTPRE NPM3 PRG2 CA2 TMEM163 COBLL1 VMA22 CD8B GFI1 OGFRL1 KCNMA1 PLXNC1 ACTG1 SYTL3 LGALS3BP IFI44L HSPA8 SLC30A2 PYCARD TGFB1 CD3D STAB1 NOLC1 CDCP1 CENPU IL17RB CTTNBP2 MTURN GLOD5 FAM111B HMGA2 TMEM154 LRRC39 RPL39L KIF2C CD5 FGF18 HLA-E DEFA4 PLAT PLPP3 GBP2 PROS1 HEBP1 TNFRSF4 ANXA1 ID3 MAOB SOS1 TSPO2 H1-1 SLC16A9 SRRD SMOX H2BC12 RHD USP18 LY6G6C DAPP1 MOBP RASD1 MAP1A HDC ETS2 HS6ST1 EPCAM DUSP2 GAMT LITAF DDIT3 TOP1MT HIPK2 CDCA3 PTGIR SUCNR1 ZFP36L1 DNM3 S100A8 BAMBI HMGCS1 NUSAP1 KLHDC7B FHL2 PAM P2RX1 CSF2RB MGST3 MMP9 GTSE1 HLA-DQA1 ROBO2 STX3 FRMD4B CTSV RGS18 KIF4A SERPINE1 AKAP4 EHD3 WFDC1 CCL5 CD3E MT-ND6 PLAC8 HLA-F FECH TMEM40 LIF CLEC11A CCND3 MX2 FGFBP3 HACD1 SLC12A8 GPNMB ENTHD1 ZFP36L2 NLK SLC39A11 DBN1 KRT1 LCN2 SPRY1 FKBP5 UBAC1 ZYX HMGB2 SPP1 BCAR3 HES6 TGFBI TCEAL9 PLSCR1 H2BC9 NAV1 MYBL2 IRS2 CD68 RGS19 INAFM2 CD3G CRADD AHSP PIK3CB VWA5A LMO4 NTRK1 WSCD2 SLC26A2 EGF PSMB8 MXD3 PPIP5K2 PLEKHO1 GYPC BACE2 SOX6 GDA SOWAHC SNX10 TMPRSS3 LYZ ABI3 GALNT3 IGFBP5 LRP1 IFI16 PPFIBP1 SNCA NR4A2 PARD3B CTSB PTMS ATF3 BST2 MYOM1 LY6E RGS16 CTSS PKHD1L1 ARHGAP11B TEX15 TRPV2 AGTR1 PARP9 FCGR2A MAD2L1 MELK PARVG MRPL12 SLC25A37 HPCAL1 ARHGAP25 PIK3IP1 SFRP2 MAF IFIT1 BHLHE40 CKAP2L SLAMF7 BCL2A1 SMYD3 CLU RAMP3 MAP3K8 EIF4EBP1 PAPPA DNAAF3 TSPAN32 TFRC GALNT6 CXCL3 TSPAN8 CD247 RGS1 CDK1 LY6G6F PVALB XYLT2 APOBEC3A CST7 FEN1 GIMAP7 SAMSN1 FAM117A CD84 H1-10 ID4 FAM178B LIMD2 TFR2 GTSF1 ART5 IL7R MNDA RSPH9 JUN RPS4Y1 FPR3 MUC1 H2AX HEG1 NT5C3A DNAJB9 ANTXR2 PTGER4 S100A11 STRIP2 F2RL3 SH3BP5 SLC26A4 CSF1 IRX1 INKA1 CCRL2 ZWINT CDC45 H3C8 SPDL1 GYPE TOP2A POU2F2 AK5 PDE5A ZNF467 IL3RA TNFSF13B LEPR GPX7 MAOA CENPF SOX4 SLAMF8 PLK1 BCL11B NEO1 MT1X BTG1 KREMEN1 MS4A2 SPAG5 IFITM3 PHLDA3 FREM1 RAB34 LBH SLA2 SLC1A3 CDK6 VWF SORBS3 SLC2A3 HGF EGR1 MAST4 NEDD9 EFHC2 PAICS MCM7 LAIR2 TBXAS1 NID1 STAT1 MT1H PHACTR1 TIMP1 GINS2 FAM89A EMP1 ABI3BP FCGR2B ISOC2 RAD51AP1 LAPTM4B HLA-DPB1 VCL CBS XCL2 MYADM HEMGN KIFC3 TDRD12 CD48 SLC9A9 TSC22D1 MEIS1 SAT1 CLDN16 PXDN HCST MX1 EPB42 MAX SLC35D3 PTGS2 ALDH1L1 RSAD2 TIAM1 CD27 TRPC4 ENPP2 BLVRB PTGER2 CNST CD226 LIPH KIF18A CREB3L3 ST8SIA1 AMMECR1 OTOA KIF11 PKIB MEST LST1 HIF3A MCTP1 UBALD2 SPOCK3 C11orf96 HMBS PSAT1 H2AC17 TRIB2 RELB CDKN3 MYLK GOLIM4 GZMM CD38 FNBP1L FBN1 TLE1 TACC2 SELENBP1 GMPR LCK CTSC GPR183 ALAS1 SEMA3C CD8A LGALS1 TSPAN18 RICTOR ALDH1A2 KCNN4 CCNF SGK1 SLC16A10 PSME2 SYNGR1 LGALSL PLPP4 ARG2 SLC44A1 TTF2 ARHGAP11A NEFH RASGRP3 HSBP1L1 ECM1 MYCN PTGER3 KIF20B SACS POLR1F KRT13 SCG3 CTSG CALB1 EMP2 TPM1 ANPEP CDCA7 PYHIN1 EPX UTS2 FCGR1A HSPG2 CTSZ NCF2 NLRP2 SGO2 PIEZO2 COL23A1 H2AC13 EIF5A ME1 RARRES1 RPL22L1 LPAR5 TAP1 FBXO32 MYO1G GSDME CEP15 NCAPG GAS2L3 MGLL ID1 GAL NPR3 BIN2 TUBB FOSL2 ESPN ENKUR S100B TUBA4A SLC6A19 SMIM5 DNMT3B UBE2C CLEC12A EGLN3 NPW RAPGEF2 CENPA TMEM233 LRP12 FN3K GALM APBB1IP MPIG6B DUSP1 MS4A3 TPX2 SORD CMA1 TM4SF1 TSPYL2 PIM1 VASP SV2A H2AC12 TNS3 SERPINE2 CCNB2 JADE1 PORCN NR4A3 ICAM2 IFI35 HES4 KCNH2 SERPINH1 PSTPIP2 LTC4S CABP7 CKAP4 SPINK4 FKBP1B RETN PF4 DHRS9 H4C3 NRP1 STUM C1QBP MAFB IL9R PRKDC H1-6 AKR1C2 GCH1 PLA2G7 KIF15 PIK3AP1 ABLIM1 PSMB9 PEAR1 ATP1B2 ABHD4 GM2A HLA-C UBE2T MSR1 IL1B GSTT1 LDHA PRTN3 SIK1 UBE2L6 HAMP SDS SACK1F POLR1G CD163 MSH6 SAMHD1 TNFAIP3 MPO PRSS21 CEP55 ST6GAL2 GRAP2 MCM6 SLC4A1 LMO2 NME1 ALOX5 GPAT2 TCN1 JAKMIP2 STOM FXYD5 PIF1 MGST1 HBG1 GNG11 PPP1R14A CLDN11 NRGN LYSMD2 IFITM1 CSTA HSPA5 SLC7A8 CYSTM1 LIN28B SACK1A SYNE2 MAPRE2 ATP8B1 HLA-DRA DOK2 GUCY2F TAF4B PCNA B2M SAMD14 CRISP2 RDH10 CROT F13A1 PTPN22 TIPARP C19orf33 JUNB IFI44 TRIM63 DLC1 TOMM40 HBA2 PMP22 THBD SCN9A GATA2 HMOX1 EIF2AK2 CDKN1A VCAN ISYNA1 SPATS2L ELOVL7 ST3GAL4 HEXIM1 ADRA2A NRCAM ITGB3 AURKB HBE1 TTLL7 RAB31 CCR7 SELP ENTPD3 HSD3B7 SYTL4 IKZF2 FKBP4 SMC1A MS4A4A SLC7A11 ITGB2 TOX PCSK1N TSR1 BRCA1 MBOAT7 EPAS1 MEIOB VAMP5 PNMT GP6 GSAP MSMO1 NEU1 SLC28A3 RGS13 FAXDC2 BCL3 H1-4 RAMP1 CD52 HTRA3 GAPT GLA IL40 PLIN2 UBE2S LRRC75A IGFL2 SFRP1 GABRE EVC2 CDCA5 ANXA2 RAB32 INHBA SPARC ALKAL2 SLC22A17 BIRC3 GAS7 TSPAN15 IFI27 EIF1AY NUCLEOLIN VGF ARHGAP29 KRT79 GRN SOCS2 SLC38A11 H3C2 PLA2G6 IRF7 RPS6KA5 APOC1 GYPB SLC6A8 MARCKSL1 H2AC11 CD74 ARHGEF3 SLC25A21 RPS27L CELF2 AQP11 PPIC TGFB1I1 CCL2 HSPE1 ADM CDKN2A SAMD5 FAM111A FERMT3 RRM2 MYCT1 TTK H2AC18 CCL23 EXOC3L2 GALNT5 CAV1 MIF KLF6 RNASET2 NQO1 CAVIN2 RGS2 GUCY1A1 MSRB3 F2RL2 SAPCD2 CTSD H1-5 PA2G4 WNK3 EVA1B BEND2 PRICKLE1 KLF2 CD36 TEAD1 OAS3 CTTN PLCH1 FYN EPB41L3 SRC IFI6 TUBA1C AKAP19 H2AC20 CBR3 PPP1R1B AQP3 HSPA1A NHERF2 AIF1 HLA-DQA2 CD55 NFIL3 CAST MDN1 DEFA3 IFI27L2 HJURP ID2 DMTN SEMA4C DAB2 NR4A1 ADGRV1 CCL1 MYH10 SLC6A4 RNF213 SOCS3 ISCA1 ATP2A3 SPAG4 FST CMIP CD69 SERPINI1 HLA-DRB5 TBXA2R RHOC GNAZ GPR85 PARP12 SLA SVOPL MANF FCRLA ACTA2 TMEM176B TRIM10 NUPR1 CAMK1 GAR1 MED12L L1CAM SLC10A4 NAV2 MAFF EXO1 SLC16A3 HBD VEGFC ZAP70 MIIP ZFP36 NDRG2 LAPTM5 IFIH1 KIF23 MIMS2 OAS2 SLC38A5 SULT1A1 TPM2 TRAP1 SEMA4A SLC38A1 S100P CXCL8 VMP1 NPTX2 TRPC6 CMTM5 NBL1 BANK1 HBB MDM2 SERPINB1 INHBB SRD5A3 MAP7D2 PHOSPHO1 GMFG CYBA LOX AKAP12 LOXL3 NCAPH WDR43 CRYM NFKBIA C2CD4B C5AR1 GP1BA RGS3 FILIP1L HSPA1B KIFC1 ALOX12 PTPRCAP CCNE2 PBX1 EGR2 ACTB ALOX5AP FJX1 MOB3B HLA-DMB KIF14 MYL4 PTPRJ DDX3Y CRIP1 ABCC4 ST8SIA6 RSPH1 DAD1 PSRC1 TCHH GBP1 DGKG HILPDA NTS WNT5B NBEAL1 CPVL SLC16A1 FAM107B DEPDC1 TPSG1 PDZK1IP1 EMILIN1 CTSH RGS10 FAM171A1 DOCK10 CD33 FCGR3A PHGDH PRAME ESRRG CD28 TSPAN33 ARHGAP18 CCL3 SAMD3 SHANK3 CD2 IGSF6 LEF1 KLF1 MINDY2 OSBPL6 HLA-DRB1 FAT1 ARL6IP1 AK4 TRIB1 DYRK3 SCIN ARHGEF39 CALD1 FYB1 HSPH1 ANLN CALB2 KNSTRN RHOF NR5A2 IFIT5 KCNK1 EHD2 LTB TNFSF9 RGS20 TRAF5 STXBP5 ADCY6 GNS ADA2 GJA4 SOCS1 NFIA NOG B3GALT2 IMPA2 HERC5 FAM110B ALAS2 ACSL4 ATP1B1 EDNRB BSPRY CIP2A MXRA8 RASSF4 ATF7IP2 LY96 CR1L PCSK6 RRP1B ANXA3 TXNIP DUSP4 FBLN2 NUF2 KAZN TNNT2 ACTL8 EGFL7 KIF20A SPESP1 IL24 BASP1 CMYA5 ANGPT1 PEPD PKLR RGL1 RAB37 LGALS9 TLCD4 KIT GDF6 VASH1 RCSD1 TNFRSF1B ACTN1 NAA38 CD7 RAP1B RHBDD2 SLC13A5 ELOVL6 KCNE1 KCNA3 GAD1 TUBB2A RAC2 IFIT3 EDN1 NEK6 ADAM10 VIM MTUS1 MCM3 ACP3 TYROBP TTLL12 DUSP5 PAG1 SYCE1 NABP1 PRR11 MCM4 TMEM176A MAL RUNX3 CMTM6 PGAP4 CCNB1 ESCO2 ZBTB16 PIK3R6 GDF15 HIC1 PKM ACSM3 OSM JPT1 CDH1 SLC20A1 CAVIN1 GIMAP5 ASPM FRY PRMT9 PIM2 PLEK CALN1 SLC27A2 PTPRB IFIT1B SULT1C2 PMAIP1 TROAP SLC24A3 PPOX GDF3 HLA-B GP9 S100A9 METRNL NUAK1 RETREG1 CXCL2 TRIM29 CCNA1 MLPH ATAD2 FCER1G DTWD2 MMRN1 PDE4B SMIM24 HEY2 ARHGAP30 VEPH1 CD276 CNN3 CENPE ARHGAP6 ADGRE2 PDLIM1 CPA3 CYTIP IGF2BP1 EPHB6 OASL OTULINL HBA1 NCK2 LAT2 CDHR1 ECT2 AFAP1 TUBB1 SDC2 INSIG1 SP6 TIMP3 CLNK IL18R1 SCN2A LGMN CTDSPL CRHBP TRAT1 CTSE LRRC7 GNG8 BIN1 PTCRA GBP5 HLA-DPA1 SLC30A5 GPR171 DHRS3 MYO1E AZU1 BATF FOS FHL1 CA1 CD300A CTSA IER2 NPDC1 SH3PXD2B PRKAR2B TPSAB1 GJA5 TMOD1 LGALS3 EPSTI1 SP110 CYP1B1 LIMS1 IGSF10 TANC1 CMPK2 ASAP2 TFEC NCF4 GCSAML DOK1 H1-2 PRC1 EREG ATF5 FCGRT HPGDS IER3 HELLS SPTAN1 LXN TMSB4X DST DACT1 A4GALT ARHGDIB STK17B AHR DIPK1B SH3BGRL3 GEM CNN1 INCENP NDC80 PADI4 FN1 GPR34 C12orf75 SELL ACRBP SH3PXD2A NTM PHACTR4 TST ALYREF SMC4 RNASE2 TMEM158 TDRD9 IFITM2 CXCR6 CDC6 LTF SELENOP CMBL ANXA4 CELSR1 NEXN CAVIN3 PIMREG RABGAP1L ANXA6 DDX60L ZDHHC14 ADD2 RIGI TYMS MFAP3L HSPD1 SPX CDK15 MEF2C AMIGO2 ERRFI1 BTN2A2 MS4A6A CLIC1 IL1RAP IMPDH2 NEK2 SLC45A3 MYL12A PPIF CA3 CACNB4 DPPA4 HPDL ZNF385A SUSD3 IL13 KLRB1 PLAUR BUB1B CRYBA4 IL1RN SERPINB9 GNB5 VEGFA HDAC7 PRDX1 UNG GADD45B MYB FLT3 CARMIL1 MGP GBP4 SPTA1 RAB33A ARL4C CTSL KIF22 HEY1 XAF1 CFH CLEC1B TLN1 COCH TNNI3 NPTX1 PHLDA2 PRSS57 ITGB5 RACGAP1 SLFN5 H2AZ1 CPM CLEC2B RBPMS2 KLHL23 GYPA FOXM1 AREG AURKA SAMD9L TIMP2 GFOD1 ENDOD1 AHNAK2 LEFTY1 DEPP1 CDC25B SRM CAMK4 PTX3 PLXDC2 ESAM TMEM140 CORO1A FAM43A NKG7 APOL4 NOP16 SLC2A6 PHLDA1 ANK3 AQP2 PPP1R18 MEIS2 SPOCK2 CKS2 CD109 CTAG2 TPM4 MCF2 MRLN EVI2B MICALL2 SGO1 LPCAT2 HBQ1 ENG JAK3 CKAP5 PARP14 CDCA8 G0S2 FBXO5 RHOB TUBA1B GUCY1B1 TYMP CTR9 DDIT4 MYC CLDN10 CDC42EP3 DKK1 CD320 DBI RGS6 FSCN1 HES1 BNC2 HBEGF HPGD A2M ADAP2 KLF13 CCNA2 CD44 HSPA2 PCLO AKR1C3 ODC1 TRAF1 CACNG8 IRF9 LAT RYR2 H2AC16 PDE10A APOE S100A16 CDC20 MKI67 CDKN2D BIRC5 SKAP1 CD53 CD63 ISG15 CHST2 PTGS1 ACP5 H1-0 PRKACB CCND2 IGFBP2 ARHGAP21 PCDH11Y TAFA2 CLDN3 HSH2D SAMD4A DDX39A HERPUD1 MLLT11 ENPP3 ARHGEF28 FERMT2 BUB1 PTPN6 HBM OAF TDRD15 UTP20 RHEX LCP2 FCER1A SIGLEC6 PLEKHH3 MATK HLA-A ICAM3 GNAI1 RASGRP2 RHCE GSTM3 H3C4 IGFBP7 FCMR CNKSR3 HELZ2 OAS1 TMBIM1 C1orf162 XBP1 IGFBP4
Column: elife-88742-supp2.xlsx-Table_S2-Unnamed_0

Genes (1907): MAML1 EGR4 ZFP82 ZBTB10 STAT5B ZBTB17 ZNF202 ZIC1 HOXD3 DMTF1 ZNF550 TIGD4 ZNF358 ELF2 KLF14 TCF25 TNFAIP3 SPIB FOSL1 EHF ZNF692 NHLH2 DMRTB1 HOXD10 ZNF16 ZNF512 POU5F2 NFRKB CEBPZ ST18 ZNF57 CDCA7L SIX2 CREBBP HLX PITX3 SMAD7 POU3F1 ZBTB14 MLX ZNF383 BRCA1 ELF1 MIER3 ZNF573 ZNF440 SIM2 NRIP1 ZKSCAN3 HES6 ZIM3 ASCL4 MTERF1 ZNF724 SND1 ZNF414 RFX1 ZNF711 ZNF354B ZNF280D IKZF4 CHD4 FOXA2 ZKSCAN1 SETBP1 CBX2 YY2 RAD51 ZNF580 ZZZ3 AKNA TBXT TSC22D1 SOX3 SUGP1 PRDM6 POU2F1 TOX4 ID1 PITX2 TSC22D4 ZFX MXI1 RBBP7 ZNF468 SRF ZNF804A NANOGP8 FOXF1 ZNF792 ZNF705A NR2F1 ZBTB9 MTF1 EP300 ZNF124 DNAJC2 ZBTB45 TFEB ZFP30 ZNF311 MEIS3 SKIL ZBTB25 NFYB GATAD1 TBPL1 GATA4 ZNF433 HDAC4 RAG1 SOX13 ENO1 MLXIP PRRX1 KRABD5 ZNF471 PHF1 NR2C1 GLIS3 MSANTD4 FOSL2 BARHL1 FUS CUX1 ZNF688 ZBTB49 DMRTA1 ZSCAN4 ZNF717 TAF1 ZBTB48 HOXB1 ZKSCAN5 ZNF165 ZNF687 TGIF1 FOXD4L6 DUX1 ZNF184 BORCS8-MEF2B ZNF474 FOXQ1 PURG RHOXF2 ZNF705D HOXB6 ING4 VHL POU5F1B KLF16 ZBTB22 FOXA1 HDAC2 ZSCAN18 VEZF1 HOXA1 ZNF576 ZNF277 RXRB SMAD5 ANKRD1 ARID1B ZHX1 BMI1 ZC3H8 ZFP69 PITX1 NR3C1 IRF4 THRB SP2 ZNF285 MSX2 HOXA9 ARX TPRX1 POU4F1 PPARG ZNF211 KDM4C ZNF74 ZIM2 USF2 NME2 HAX1 ZNF160 ZNF175 ZNF839 ZNF3 NAB2 HIC2 ZNF586 ZNF33A PLSCR1 ZNF667 ZNF823 PRDM15 MBD6 RBAK ZFP36 PAX1 THAP10 ZBTB8B ZNF565 TBPL2 ZNF521 ZBTB42 GATAD2B TCF20 THAP2 ZNF480 PML ZNF581 ZFTA ZNF280B TCFL5 RHOXF2B CLOCK CXXC5 MEF2B TCF12 SPZ1 ZNF561 THAP3 ZNF154 HNF4G ZNF233 ZMAT1 ZSCAN23 EZH2 LHX3 MLLT3 BCL11B RAX BMAL1 CIC ZNF575 ZNF322 TFAM ZMAT4 ZNF619 ZNF556 MEIS1 ZNF407 ZNF605 ZNF483 PAX6 BMP2 BAZ2B TLX1 ZNF70 TRRAP BHLHA15 ZNF107 TFEC ZNF774 BATF2 ZNF710 SFPQ KAT5 ZBTB47 ZNF525 ZBTB21 ZNF257 ZNF641 ZNF267 FOXF2 ZNF419 RFX4 ZNF76 ZFP64 ZNF852 FEV ATN1 HOXD11 ZNF771 SREBF2 HAND2 SP140L ZNF672 BBX ZNF280A BHLHE40 ZNF830 ZNF382 MESP1 DMRTC2 TEAD3 ZNF776 IKBKB CCDC17 FOXO6 ZNF143 ZNF92 DLX6 TBX4 SP110 ZNF831 ZNF208 PER1 EGR1 BNC1 ZNF879 HES5 ZNF225 HMX3 IRF5 TERF2 ZNF749 ZNF569 FOXK1 BSX SMAD1 DLX5 USF1 NFYA DACH2 ARID2 ZNF235 NEUROG2 IFI16 AIRE CHD8 NR1H4 ZNF354A EN1 FOXP3 ZNF616 PRDM14 FOXI3 FOXO4 TEAD1 CSRNP1 FOXE3 ISX NCOA4 PTMA ZBTB6 JRK HOXB7 ZNF180 ONECUT2 ZSCAN10 AHRR ID3 CARHSP1 GSC KLF17 PROX2 PAX8 ZNF506 ZNF264 LHX6 TFAP4 SIN3A LRRFIP1 SPIC CENPX CRX CCDC169-SOHLH2 ZNF728 ZNF138 POLR1A ZC3H3 SP1 HOXC5 CREM JUN YBX3 ZNF626 RFXANK ZNF564 TRIM16 RARA APC ZBTB16 ZNF41 ZNF785 ZNF519 ZNF747 LIN28A TBX20 ZNF304 ARNT2 ZNF585A SOX12 EVX1 GTF2IRD2B INSM1 NEUROG1 ELK4 KLRG1 HES4 GLI4 MIS18BP1 UBTF ZNF609 ZFP69B HEY1 DZIP1 ZNF526 TIGD5 MBNL2 ZNF513 ZNF662 ZNF486 NR2C2 ZNF559 MTA2 DRAP1 NOAZFP EMX1 PURA DUX4 ZNF32 ZNF48 TOX2 TFE3 ZNF627 ZFHX4 FOSB SP5 BHLHE22 KDM5C BOLA2B ZNF197 ZNF223 KLF2 ZNF276 ZNF134 ZNF554 ZNF81 RCOR1 NFKBIA ZNF365 ZSCAN26 ZNF80 ZNF789 NFATC2 KDM5B TGIF2 TSC22D2 PATZ1 ZBTB33 ZSCAN12 SKOR2 TBX2 ZNF527 ZNF366 THAP9 ZNF835 ZNF775 CHAMP1 ZNF746 FOXL1 WIZ RFX7 HR ESRRA PRDM16 ZNF670 KLF15 RUNX3 ZBTB8A TGIF2LY ZNF280C BNC2 ZFPM1 ARNT MED1 HDX ZNF880 NFATC3 ZNF727 DDIT3 SNAI2 ZSCAN5B ZNF2 ZFP62 CEBPD REL E2F5 ING1 NR4A1 MYT1L NFIB TCF4 ZNF416 CDX2 DLX2 AR ZNF844 ZNF121 STAT6 ZNF283 PIAS2 ATF2 VENTX SATB1 ZNF100 ZNF595 SOX30 ZNF24 HOPX KLF1 HAND1 ZNF326 NOBOX SALL2 NFATC1 E2F3 NELFCD SUPT3H OVOL1 ZNF683 ZNF263 HOXA5 XBP1 IKZF1 REXO4 GRHL1 ZNF621 ZNF502 ZNF678 SETDB1 ESRRB DENND4A DMRT1 RFX2 MYB TADA2B GATAD2A ZBTB12 OSR2 RB1CC1 SF1 IRF7 ZNF503 NRF1 ZBTB5 ZNF558 CENPA ZNF783 ZNF630 ZNF331 PIAS4 ZNF428 ELP3 IRF8 ZNF410 ZFP90 ZNF385A NKRF CBX7 JAZF1 TTF2 HOXD8 CXXC1 SIX6 MSGN1 SMAD2 ZNF740 BHLHE23 ZNF346 FHL2 RCOR3 KHDRBS1 OLIG1 ZNF507 ZNF230 ZNF610 ZNF536 ATF7 ZNF266 MDM2 TFAP2B KLF8 ZNF442 ZNF608 NEUROD1 FOXJ2 ZNF430 PARP1 HMGN3 ETV2 SOX11 MEIS2 CEBPB ZNF524 SOX5 ETS2 MAFB HMX2 IRF1 XPC NCOR1 ZNF345 ZNF324B ZNF791 DOT1L ZBTB4 HIF3A ZNF287 SMAD9 PPARA ZNF479 NFKBIB ZSCAN31 LBX2 ZBTB32 PKNOX2 KAT7 GLI1 ZNF221 PAX5 POU3F3 ZNF730 CPXCR1 HES1 MAX TCF23 SIRT2 EBF2 GTF2B ZFP36L2 HSF5 KIAA1549 NKX3-1 HOXA2 ZNF599 CEBPE POGK ATMIN NR1D1 KLF10 ZNF14 TFCP2 BACH2 ZBED6 ZNF814 CXXC4 ZNF446 EVX2 SP100 ZNF888 ZNF157 ZFP41 ZNF618 NR0B2 RUVBL1 ZNF543 ZNF726 RARB CDX1 GZF1 GLIS2 NFAT5 PRDM2 CENPS SP6 NEUROD6 TAL2 MXD1 POU4F2 ZBED1 ZBTB39 SP4 ZNF534 YY1 FOXR2 ZNF511 ZNF705B ZNF623 PTF1A BATF3 ZNF648 ZNF234 TIGD7 ZNF624 HOXA3 TCF3 OVOL2 ZNF597 ZNF385C KCMF1 ZNF706 ZNF836 ZNF473 SIX5 HOXA13 SIX4 LBX1 ONECUT3 HOXC13 MSX1 NCOA1 GATA3 POU2AF1 HBP1 LHX9 ID2 SHOX2 RBPJL THAP6 DBX2 FOXE1 LYL1 ZNF689 TFAP2D BARX1 ZNF721 SEBOX ZBED3 TGIF2LX TBX10 ZNF22 SCAPER MAZ LHX4 MLXIPL NPAS2 BMAL2 MYNN ZNF37A KLF13 ZNF136 ISL2 NKX6-2 DPF1 NFIL3 PRDM1 GTF2IRD1 ZNF417 EEA1 TFAP2A IKZF2 PPARD ZNF582 CREB1 MSC PRDM9 SETD1A KLF11 ZFPM2 BHLHE41 ZNF333 ZNF862 MBD2 CENPB APEX1 ZNF682 MSANTD3 REPIN1 FOXS1 ZNF639 ZNF800 ZNF207 JUND TTF1 EN2 RBL1 TUT4 ZNF347 PHF21A NKX2-6 ELK1 ING2 E2F8 NPAS4 PER2 TLX3 HOXD4 SERTAD1 FAM170A MECOM ZNF518B OVOL3 ZNF546 PBX3 HOMEZ E2F2 PRDM4 SMARCA1 AFF1 PURB ZNF28 EAF1 ETV4 HES7 ARGFX TLE5 DBX1 GPRASP3 ARID3A JUNB ZNF579 TCF19 TSHZ3 POLR1H RBL2 SMAD6 USF3 ZNF324 IRF3 ZNF669 ZNF787 ZNF705G RFX5 ZNF114 NFATC4 NR4A2 LEUTX HESX1 EPAS1 BATF ZNF860 ZNF585B ZFHX2 GBX2 SLC30A9 HDAC9 ZNF140 HMGB2 ZBTB26 NKX2-1 ZNF384 ZKSCAN7 TBX1 RBPJ ZNF813 LEF1 SCRT1 EGR2 ERF ZIC2 SATB2 ZNF850 CENPT TOB1 POU5F1 MED23 ZNF600 INSM2 ZNF675 ATOH8 HDAC1 ZNF85 SP3 GPBP1 COPS5 HOXC10 ZNF714 ZNF397 ZFP3 ZNF544 BARX2 POU4F3 E2F6 DNTTIP1 MAEL HMBOX1 ZNF529 ANKZF1 HES3 LIN28B STAT1 CIZ1 ZNF214 HOXB8 ZNF571 FOXI1 ZNF878 ZNF709 MYT1 UNCX ZNF778 NEUROG3 TBX5 ZNF302 PROP1 RELB TP63 ZNF487 ZNF793 ZNF10 GLI3 ZNF292 ELK3 POU3F4 ARID3C ZNF239 GSX1 GMEB1 IRF6 NKX2-5 FOXD4L5 RREB1 TBX15 GATA2 ANHX ZNF865 ZNF493 MGA CBX8 ID4 ZGLP1 TBX18 CDX4 ZSCAN25 NKX6-3 ZNF583 HOXB3 ZNF567 KAT2B ZNF592 MAF CREBRF KLF6 HDAC7 MECP2 EAPP SP7 ATOH7 OTP ZNF436 TFAP2C RHOXF1 NELFB TCF21 ZNF268 ZNF549 MITF HOXA4 HOXD13 HHEX ZNF584 TUT7 IRF2 SON ZNF273 SREBF1 ZNF777 CREB3L4 FOXB2 ZNF195 ZSCAN32 RFX3 IRX2 KCNIP3 ZFP1 FOXI2 ZNF707 HEY2 MEF2D LIN54 ZNF557 FOXN1 PRDM10 WWTR1 DNMT3L ARID5B FOXH1 ZNF652 MEN1 ZNF563 ZNF696 SPEN ZNF548 SIRT1 ZNF395 HOXA10 ZMAT2 BRD7 XRCC5 EMX2 SP140 MBNL3 PBX1 HOXA7 THAP5 CIITA ATOH1 RORA TBX22 KLF3 NPAS3 ZFP91 ZNF215 TCF15 MSANTD1 SOX6 TAL1 ZNF681 NOTCH3 TAF4 ZBTB7A CPEB1 ZSCAN29 BCL3 PBX2 OTX2 ZSCAN16 ERVK3-1 ZFAT ZXDA ZUP1 ZNF697 ZNF816 L3MBTL4 FOXO3 ZBTB2 FOXC1 HSF1 ZSCAN5C FEZF1 ZBTB20 FOXP2 FLYWCH1 E2F1 ZBTB34 GLMP ILF3 THAP4 ESRRG MRTFA NFKB1 GLI2 TRIM28 LHX8 ZNF516 NRL BTF3 EBF3 ZFP2 FOXN3 ZNF843 ZNF671 ZNF490 MTA3 ZNF572 ZNF765 ZNF528 PGR TERB1 NFE2L1 MYC ZNF224 PKNOX1 RUNX1 IKZF5 CTCFL ZNF343 MAFF ZNF708 BACH1 RUNX2 TBX3 ZBTB11 CREB3L3 SUZ12 ASCL1 ZNF43 RXRG ETS1 ZNF236 MNT ZNF552 FOXL2 HNF4A MBD1 BCL6B NOC3L HIRA ZNF786 SHOX ZNF284 ATF4 DPF3 LMO2 ZNF275 ZSCAN20 ZBTB44 MLLT1 GABPA ZBTB7B SOX7 MAFA FOXD1 ZNF320 CREBL2 POU6F1 ZNF212 JRKL ZNF445 TBX21 RC3H2 DUX3 ZNF318 PRDM11 LCOR ZFP36L1 KDM4B NPM1 ZNF679 MYBL2 TRAF6 GCM1 NKX6-1 ZNF620 ZNF420 PDX1 HOXD1 PHF2 ZNF222 ATF1 ABL1 ZNF737 NCOA2 NCOR2 CREBZF HOXC8 FOXD4L1 RXRA GFI1 ZNF827 ZNF736 RELA ZNF34 NKX2-2 WWP1 FOXD4L3 ATF6B SOHLH1 ZNF460 TBR1 ZNF75D FOXB1 YEATS2 ZFHX3 DEK ZNF587B KDM2B RBCK1 ERCC2 AKAP8 SGSM2 TP73 ZBTB3 TFPT SOX10 ETV1 ZNF396 MIDEAS SMAD4 ZNF169 E2F4 ZNF596 TSG101 ZNF337 DMRT2 ZNF441 SCX HDAC11 KLF4 ZNF615 ZC3H15 MIER1 SCAND3 HNF1A ZNF845 PRDM5 SALL3 PAX4 ZSCAN21 ZNF469 ZNF226 ZNF418 NFE2L2 MAFK TSC22D3 ZNF274 TFDP2 KLF9 TIGD2 HOXB9 ETV3L PCBD1 ZNF391 DRGX TEF TEAD2 XPA NR2E1 CSRNP2 CC2D1A BCL11A ZNF649 HOXA11 STAT4 HOXC11 ZNF317 HMG20B HTATIP2 EOMES ZNF443 NFXL1 CAMTA2 HSFX2 ZNF772 OTX1 ZNF23 ETF1 MEF2A NCOA6 HDAC5 ZNF71 ZNF735 FOXP4 NKX1-2 NR0B1 BCL6 VSX2 ADNP2 ZNF19 ATF3 ZNF517 YBX1 IRX1 DMBX1 STAT5A ZNF611 KLF12 ZNF79 MTERF2 ARHGAP35 ZNF560 ERG IRX4 ZNF578 ZNF35 AHR HIVEP2 THAP1 ZNF625 HIVEP3 NPAS1 ZBTB43 MBD4 EBF1 ZNF654 ZBTB37 ZNF587 ZNF540 CHCHD3 POU2F3 HOXC4 TRAFD1 MYF5 FOS FEZF2 TBX6 EHMT2 SNAPC5 ZNF891 EBF4 ATM ZFP42 MYCL ZNF555 TMF1 MYF6 ZNF763 ZNF691 SMAD3 BOLA2 NR2F2 ZNF141 MKX FOXD3 ZFP57 MESP2 ZNF431 ZNF547 EZH1 ZNF394 SNAPC2 SOX1 CEBPA ALX3 EGR3 NR5A2 SP8 THAP12 ZBED2 CRABP2 ZNF398 ZNF98 ZSCAN2 ECD RFX8 LMO4 NR5A1 E4F1 HOXB4 ZFY ZKSCAN2 ZNF732 PLAGL1 NANOGNB PEG3 ZMAT3 ZNF846 NKX2-4 ZXDB ZIC4 RCOR2 ZNF551 PHF20 ZNF594 NKX2-8 ATRX ZNF577 PHOX2B ZNF91 ESR1 ZNF350 TOP2B ZNF408 ZNF300 BTAF1 NFIX SETDB2 ZNF512B DMRT3 ELL LMX1A LMO3 ALX4 CREB3 ZNF8 URI1 YBX2 SPDEF CGGBP1 HMX1 SOX2 ZNF799 ZNF84 ZNF562 ZNF780A TCF7L2 ZSCAN9 ZNF804B SALL1 FBXL19 ZNF439 THRA NR1H2 ZNF653 ZNF12 FOXD2 DBP ZNF432 FOXG1 SNAPC4 ZNF451 SP9 DAXX TOPORS TERF1 FOXO1 GSX2 RAX2 SNAI1 ZNF766 ZBTB40 CUX2 ZSCAN1 DMRTA2 GTF3A ZNF713 LHX2 ZNF282 KLF7 NR2E3 ZKSCAN8 PRKRIP1 NFIA ZNF93 ZNF770 STAT3 ZNF75A SCMH1 ZNF883 RFX6 ZNF829 DPF2 ARID5A MAFG ZNF676 SOX21 GATA5 TUB KIN YEATS4 ZNF354C ZNF426 SOX15 LMX1B MTA1 ZFP37 ZNF319 ZNF593 SPI1 LHX1 CREB3L2 GFI1B ZNF614 TCF24 ZNF155 ZNF703 DNAJC21 ZMYND11 ZNF790 ZNF761 HDGF ZNF17 IRF9 SLC2A4RG TOX3 NFKB2 TET1 ZNF628 ZNF182 ZNF101 SOX17 POU6F2 NR2F6 FIGLA FOXA3 SALL4 NR1D2 ZNF217 NUPR1 PTTG1 MEOX1 PRDM12 PLEK PRDM13 RBSN ZNF768 ZNF718 ZBED4 L3MBTL1 ZNF677 SCRT2 ZNF607 ZNF700 SKI DACH1 ZNF229 ZNF423 GTF2I FOXC2 ETV7 ZXDC SOX14 ETV5 DDB2 ZNFX1 SIX1 MYRF ZNF875 SRY ZNF570 ZNF404 ZNF532 ZNF248 SRSF1 ZNF699 TFCP2L1 PRR12 HOXA6 ZNF135 KLF5 MEF2C MTERF3 KDM2A ZNF566 ZNF808 ZNF18 TET2 NR1I2 PAWR HSFX1 CAMTA1 PAX9 ZNF644 MLLT10 ZBED11 PBX4 HOXB5 ESR2 MYSM1 ZBTB46 PCGF2 UNKL ZNF429 ZNF362 DLX4 ZSCAN5A HIC1 ZNF613 DEAF1 ZEB1 ZHX2 ARID1A PREB ZNF219 ZNF485 ZNF132 HCFC1 DNMT3A RB1 TCF7 RARG GBX1 ZNF449 SOX18 ZNF26 ZNF281 GMEB2 SMYD2 PLAGL2 POU2F2 ZNF658 BRF2 TBX19 ZNF146 UHRF1 ZBED5 SRCAP PRMT3 GLYR1 POU3F2 ZNF454 THAP7 ATF5 DLX3 ILF2 ZNF821 ZNF664 STAT2 ZNF695 JDP2 FLI1 TLE3 ZNF286A MTF2 NKX3-2 ZNF773 ZNF665 HELT ZC3H11A IRX5 FOXK2 KDM4E PAX3 ZNF518A VAX2 ZNF133 LCORL ZNF684 ZNF500 MYBL1 ZBTB7C HOXB13 AEBP2 ZNF704 ZBTB41 ZNF112 KAT6A HSF4 TET3 ZNF260 NEUROD2 ASH1L FIZ1 ZNF668 SMARCA4 THAP8 ONECUT1 ARID3B ASCL5 NACC2 ZNF69 CTBP1 ZNF177 ETV6 ZNF213 HNF1B CTNNB1 PCGF6 ZSCAN22 AFF4 SIX3 RERE TWIST1 ZNF148 ZNF541 ZNF205 ZNF189 ZNF750 CTCF DPRX TP53BP1 ALX1 GLIS1 TP53 TFDP1 SOX4 ZBTB35 ZNF444 NHLH1 GRHL2 CSRNP3 ZNF510 HLTF GPBP1L1 CBFB ZNF841 MXD3 RORB ZNF660 TBP ZNF716 FOXD4 ZNF491 ZNF514 NEUROD4 ZHX3 HOXC12 ZNF142 ELF3 ZNF7 ZNF461 ZBTB18 SOHLH2 ZNF227 WDHD1 AHCTF1 DUXA BARHL2 SOX9 ZNF256 CRAMP1 ZNF425 MIXL1 VDR E2F7 LTF PAX7 UBP1 GCM2 ZIC5 L3MBTL3 EWSR1 ZEB2 SAFB2 VSX1 ZNF674 MYPOP CBFA2T3 ZNF385D SCML4 RNF14 HIF1A PPARGC1A PLAG1 KMT2B ZNF680 ZNF251 IRX6 HEYL SMURF2 TIGD1 ADNP NANOG ZNF492 FERD3L ZNF764 VAX1 NKX1-1 NR6A1 HINFP THAP11 DNMT1 FOXJ3 BTG2 GTF2IRD2 ELF4 RORC SOX8 DR1 CREB5 ZNF232 APBB1 ZNF45 ZNF501 MYRFL PAX2 ZNF606 SAFB ZNF335 ZNF701 ETV3 SMARCB1 SKOR1 ZNF341 ZNF629 SSB ZNF415 CBLL2 ZNF467 ZNF367 ASCL3 ZNF99 HMGA2 ZFYVE26 MNX1 ATXN7 ZNF385B OSR1 ZNF90 NCOA3 AIP ZNF66 ZNF77 CEBPG HIVEP1 HMG20A NFE2L3 ZNF462 TFAP2E HEXIM1 ZNF488 REST MBD3 ZNF589 RBMX ZNF646 NKX2-3 FOXD4L4 IKZF3 PHOX2A CREG1 GABPB1 ATF6 TIGD3 PRDM8 NR1I3 FOXP1 TLX2 ZNF853 MYCN HDAC10 HDAC3 ZIC3 MZF1 ELF5 TCF7L1 HOXD9 NSD2 MYOG ZNF837 NR3C2 SNAI3 ESX1 DLX1 CDC5L GSC2 ZBTB38 AKAP8L HIPK2 ZNF83 TEAD4 ZNF780B ZNF805 GATA6 COP1 FOXJ1 CREB3L1 GATA1 BOLA1 CITED2 ZFP28 ZNF254 TWIST2 HSFY2 ZNF784 ZNF44 TFDP3 ZNF598 ZFP14 NR1H3 NFIC BPTF SMYD3 NFE2 THYN1 ZNF253 HOXC6 POU1F1 BHLHA9 ASCL2 HOXC9 ZNF782 KMT2A HLF PIAS3 BOLA3 AEBP1 OLIG2 ZFP92 LIMD1 HES2 FOXN4 ZNF470 HSFY1 ZGPAT ZBTB24 PIAS1 MXD4 FOXR1 MIER2 PROX1 PRDM7 PA2G4 HOXB2 TIGD6 ZNF655 RLF ZNF20 WT1 ZNF530 TRPS1 PIN1 TRERF1 IRX3 BARD1 ZNF496 AHDC1 OLIG3 NFX1 NR4A3 ZNF334 MEOX2 TRIB3 ZNF497 LHX5 ZNF174 ZNF438 ISL1 GRHL3 FOXM1 ZNF329 ZNF574 ZNF250 ZNF568 SIM1 LDB1 CRTC1 ZNF729 TSHZ2 ZSCAN30 ZNF200 PHB2 NOTO BCLAF1 NF1 ZIK1 ZNF30 MYOCD ZNF484 PRRX2 BAZ2A ZNF316 ZNF25 ZNF181 ZNF117 ZNF296 TSHZ1 CASZ1 ZBTB1 ZKSCAN4 HOXD12 MYOD1 NFYC HMGA1 ZNF33B MTERF4 GON4L CARF HSF2 NAIF1 FOXN2
Column: elife-88742-supp3.xlsx-hTF_list-AATF

Paper: PMC11037919 (part 1 of 2)
